Paper: PMC10786727
Gene lists read by software from the paper's tables and supplementary files (Rummagene). Names were converted to human gene symbols, whatever the organism studied; row order is not kept.

Column: 41588_2023_1620_MOESM3_ESM.xlsx-human-RBP
Caption: species for thousands of human lncRNA genes (Extended Data Fig. 3c and Supplementary Table **2**)  Curation of RNA motifs for eight vertebrates
Genes (171): A1CF, ALKBH5, ANKHD1, APC, ATXN2, AUH, CAPRIN1, CELF4, CELF5, CELF6, CIRBP, CNOT4, CPSF1, CPSF2, CPSF3, CPSF4, CPSF6, CPSF7, CSTF2, CSTF2T, DAZAP1, DDX3X, DDX42, DGCR8, EIF4B, ELAVL1, ELAVL2, ELAVL3, ELAVL4, ENOX1, ESRP2, EWSR1, EZH2, FAM120A, FBL, FIP1L1, FKBP4, FMR1, FUS, FXR1, FXR2, G3BP2, GNL3, GTF2F1, HNRNPA1, HNRNPA1L2, HNRNPA2B1, HNRNPC, HNRNPD, HNRNPDL, HNRNPF, HNRNPH2, HNRNPH3, HNRNPK, HNRNPL, HNRNPM, HNRNPU, HNRNPUL1, IGF2BP1, IGF2BP2, IGF2BP3, ILF3, KHDRBS1, KHDRBS2, KHDRBS3, KHSRP, LARP7, LIN28A, LIN28B, LSM11, MATR3, MBNL1, MBNL2, METTL14, METTL3, MOV10, MSI1, NELFE, NONO, NOP56, NOP58, NOVA1, NPM1, NUDT21, PABPC1, PABPC3, PABPC5, PABPN1, PCBP2, PPRC1, PTBP1, PTBP2, PUM1, PUM2, QKI, RBFOX1, RBFOX2, RBFOX3, RBM10, RBM14, RBM22, RBM24, RBM25, RBM27, RBM28, RBM4, RBM41, RBM42, RBM46, RBM47, RBM5, RBM6, RBM8A, RBMS1, RBMS3, RBMX, RBMY1A1, RBPMS, RC3H1, RO60, RTCB, SAFB2, SAMD4A, SBDS, SF1, SF3A3, SF3B4, SFPQ, SLBP, SLTM, SMNDC1, SND1, SNRNP70, SNRPA, SNRPB2, SRRM4, SRSF1, SRSF10, SRSF2, SRSF3, SRSF4, SRSF5, SRSF6, SRSF7, SRSF9, SYNCRIP, TAF15, TARDBP, TIA1, TIAL1, TNRC6A, TNRC6B, TNRC6C, TUT1, U2AF2, UPF1, WTAP, XRN2, YBX1, YBX2, YBX3, YTHDF2, YWHAG, ZC3H10, ZC3H14, ZC3H7B, ZCRB1, ZFP36, ZFP36L2, ZNF638, ZRANB2

Column: 41588_2023_1620_MOESM3_ESM.xlsx-mouse-RBP
Caption: species for thousands of human lncRNA genes (Extended Data Fig. 3c and Supplementary Table **2**)  Curation of RNA motifs for eight vertebrates
Genes (169): A1CF, ALKBH5, ANKHD1, APC, ATXN2, AUH, CAPRIN1, CELF4, CELF5, CELF6, CIRBP, CNOT4, CPSF1, CPSF2, CPSF3, CPSF4, CPSF6, CPSF7, CSTF2, CSTF2T, DAZAP1, DDX3X, DDX42, DGCR8, EIF4B, ELAVL1, ELAVL2, ELAVL3, ELAVL4, ENOX1, ESRP2, EWSR1, EZH2, FAM120A, FBL, FIP1L1, FKBP4, FMR1, FUS, FXR1, FXR2, G3BP2, GNL3, GTF2F1, HNRNPA1, HNRNPA1L2, HNRNPA2B1, HNRNPC, HNRNPD, HNRNPDL, HNRNPF, HNRNPH2, HNRNPH3, HNRNPK, HNRNPL, HNRNPM, HNRNPU, HNRNPUL1, IGF2BP1, IGF2BP2, IGF2BP3, ILF3, KHDRBS1, KHDRBS2, KHDRBS3, KHSRP, LARP7, LIN28A, LIN28B, LSM11, MATR3, MBNL1, MBNL2, METTL14, METTL3, MOV10, MSI1, NELFE, NONO, NOP56, NOP58, NOVA1, NPM1, NUDT21, PABPC1, PABPC3, PABPC5, PABPN1, PCBP2, PPRC1, PTBP1, PTBP2, PUM1, PUM2, QKI, RBFOX1, RBFOX2, RBFOX3, RBM10, RBM14, RBM22, RBM24, RBM25, RBM27, RBM28, RBM4, RBM41, RBM42, RBM46, RBM47, RBM5, RBM8A, RBMS1, RBMS3, RBMX, RBMY1A1, RBPMS, RC3H1, RO60, RTCB, SAFB2, SAMD4A, SBDS, SF1, SF3A3, SF3B4, SFPQ, SLBP, SLTM, SMNDC1, SND1, SNRNP70, SNRPA, SNRPB2, SRRM4, SRSF1, SRSF10, SRSF2, SRSF3, SRSF4, SRSF5, SRSF6, SRSF7, SRSF9, SYNCRIP, TAF15, TARDBP, TIA1, TIAL1, TNRC6A, TNRC6B, TNRC6C, TUT1, U2AF2, UPF1, WTAP, XRN2, YBX1, YBX2, YBX3, YTHDF2, YWHAG, ZC3H10, ZC3H14, ZC3H7B, ZCRB1, ZFP36, ZFP36L2, ZRANB2

Column: 41588_2023_1620_MOESM3_ESM.xlsx-cow-RBP
Caption: species for thousands of human lncRNA genes (Extended Data Fig. 3c and Supplementary Table **2**)  Curation of RNA motifs for eight vertebrates
Genes (159): A1CF, ALKBH5, ANKHD1, APC, ATXN2, CELF4, CELF5, CELF6, CIRBP, CNOT4, CPSF1, CPSF2, CPSF3, CPSF4, CPSF6, CPSF7, CSTF2, CSTF2T, DAZAP1, DDX3X, DGCR8, EIF4B, ELAVL1, ELAVL2, ELAVL3, ELAVL4, ENOX1, ESRP2, EWSR1, EZH2, FAM120A, FBL, FKBP4, FUS, FXR1, FXR2, G3BP2, GNL3, GTF2F1, HNRNPA1, HNRNPA1L2, HNRNPA2B1, HNRNPC, HNRNPD, HNRNPDL, HNRNPF, HNRNPH2, HNRNPH3, HNRNPK, HNRNPM, HNRNPU, HNRNPUL1, IGF2BP1, IGF2BP2, IGF2BP3, ILF3, KHDRBS1, KHDRBS2, KHDRBS3, KHSRP, LARP7, LIN28A, LIN28B, MATR3, MBNL1, MBNL2, METTL14, METTL3, MOV10, NELFE, NONO, NOP56, NOP58, NOVA1, NPM1, NUDT21, PABPC1, PABPC3, PABPC5, PABPN1, PCBP2, PPRC1, PTBP1, PTBP2, PUM1, PUM2, RBFOX1, RBFOX2, RBFOX3, RBM10, RBM14, RBM22, RBM24, RBM25, RBM27, RBM28, RBM4, RBM41, RBM42, RBM46, RBM47, RBM5, RBM6, RBM8A, RBMS1, RBMS3, RBMX, RBMY1A1, RBPMS, RO60, RTCB, SAFB2, SAMD4A, SBDS, SF1, SF3A3, SF3B4, SFPQ, SLBP, SLTM, SMNDC1, SND1, SNRNP70, SNRPA, SNRPB2, SRSF1, SRSF10, SRSF2, SRSF3, SRSF4, SRSF5, SRSF6, SRSF7, SRSF9, SYNCRIP, TAF15, TARDBP, TIA1, TIAL1, TNRC6A, TNRC6B, TNRC6C, TUT1, U2AF2, UPF1, WTAP, XRN2, YBX1, YBX2, YBX3, YTHDF2, YWHAG, ZC3H10, ZC3H7B, ZCRB1, ZFP36, ZFP36L2, ZNF638, ZRANB2

Column: 41588_2023_1620_MOESM3_ESM.xlsx-opossum-RBP
Caption: species for thousands of human lncRNA genes (Extended Data Fig. 3c and Supplementary Table **2**)  Curation of RNA motifs for eight vertebrates
Genes (155): A1CF, ALKBH5, ANKHD1, APC, ATXN2, AUH, CAPRIN1, CELF4, CELF5, CELF6, CIRBP, CNOT4, CPSF1, CPSF2, CPSF3, CPSF4, CPSF6, CPSF7, CSTF2, CSTF2T, DAZAP1, DDX3X, DDX42, DGCR8, ELAVL1, ELAVL2, ELAVL3, ELAVL4, ENOX1, ESRP2, EWSR1, EZH2, FAM120A, FBL, FIP1L1, FKBP4, FMR1, FUS, FXR1, FXR2, G3BP2, HNRNPA1, HNRNPA1L2, HNRNPA2B1, HNRNPC, HNRNPD, HNRNPDL, HNRNPF, HNRNPH2, HNRNPH3, HNRNPK, HNRNPL, HNRNPM, HNRNPUL1, IGF2BP1, IGF2BP2, IGF2BP3, ILF3, KHDRBS1, KHDRBS2, KHDRBS3, KHSRP, LARP7, LIN28A, LIN28B, LSM11, MATR3, MBNL1, MBNL2, METTL3, NELFE, NONO, NOP56, NOP58, NOVA1, NUDT21, PABPC1, PABPC3, PABPN1, PCBP2, PPRC1, PTBP1, PTBP2, PUM1, PUM2, QKI, RBFOX1, RBFOX2, RBFOX3, RBM10, RBM14, RBM22, RBM24, RBM25, RBM27, RBM28, RBM4, RBM41, RBM42, RBM46, RBM47, RBM5, RBM8A, RBMS1, RBMS3, RBMX, RBMY1A1, RBPMS, RC3H1, RO60, RTCB, SAFB2, SAMD4A, SBDS, SF3B4, SFPQ, SLBP, SLTM, SMNDC1, SND1, SNRNP70, SNRPA, SNRPB2, SRSF1, SRSF10, SRSF2, SRSF3, SRSF4, SRSF5, SRSF6, SRSF7, SRSF9, SYNCRIP, TAF15, TARDBP, TIA1, TIAL1, TNRC6A, TNRC6B, TNRC6C, TUT1, U2AF2, WTAP, XRN2, YBX1, YBX2, YBX3, YTHDF2, YWHAG, ZC3H14, ZC3H7B, ZCRB1, ZFP36, ZFP36L2, ZRANB2

Column: 41588_2023_1620_MOESM3_ESM.xlsx-chicken-RBP
Caption: species for thousands of human lncRNA genes (Extended Data Fig. 3c and Supplementary Table **2**)  Curation of RNA motifs for eight vertebrates
Genes (130): A1CF, ALKBH5, ANKHD1, APC, ATXN2, AUH, CAPRIN1, CIRBP, CNOT4, CPSF2, CPSF3, CPSF4, CPSF6, CPSF7, CSTF2, CSTF2T, DAZAP1, DDX3X, DDX42, ELAVL1, ELAVL2, ELAVL3, ELAVL4, ENOX1, ESRP2, EZH2, FKBP4, FMR1, FUS, FXR1, FXR2, G3BP2, HNRNPA1, HNRNPA1L2, HNRNPA2B1, HNRNPC, HNRNPD, HNRNPDL, HNRNPF, HNRNPH2, HNRNPH3, HNRNPK, HNRNPM, HNRNPU, HNRNPUL1, IGF2BP1, IGF2BP2, IGF2BP3, ILF3, KHDRBS1, KHDRBS2, KHDRBS3, KHSRP, LARP7, LIN28A, LIN28B, MATR3, MBNL1, MBNL2, METTL14, NELFE, NONO, NOP58, NUDT21, PABPC1, PABPC3, PABPN1, PCBP2, PPRC1, PTBP1, PTBP2, PUM1, PUM2, QKI, RBFOX1, RBFOX2, RBFOX3, RBM22, RBM24, RBM25, RBM27, RBM4, RBM46, RBM47, RBM5, RBMS1, RBMS3, RBMX, RBMY1A1, RBPMS, RC3H1, RO60, RTCB, SAFB2, SAMD4A, SBDS, SF3A3, SF3B4, SFPQ, SLBP, SLTM, SMNDC1, SNRPA, SNRPB2, SRSF10, SRSF3, SRSF4, SRSF5, SRSF6, SRSF7, SYNCRIP, TAF15, TARDBP, TIA1, TIAL1, TNRC6A, TNRC6B, TNRC6C, UPF1, WTAP, XRN2, YBX1, YBX2, YBX3, YTHDF2, YWHAG, ZC3H14, ZC3H7B, ZCRB1, ZRANB2

Column: 41588_2023_1620_MOESM3_ESM.xlsx-lizard-RBP
Caption: species for thousands of human lncRNA genes (Extended Data Fig. 3c and Supplementary Table **2**)  Curation of RNA motifs for eight vertebrates
Genes (134): A1CF, ALKBH5, ANKHD1, APC, ATXN2, AUH, CAPRIN1, CELF4, CELF5, CELF6, CIRBP, CNOT4, CPSF2, CPSF3, CPSF4, DDX3X, DDX42, DGCR8, EIF4B, ELAVL1, ELAVL2, ELAVL3, ELAVL4, ENOX1, ESRP2, EWSR1, EZH2, FBL, FKBP4, FUS, FXR1, FXR2, G3BP2, GTF2F1, HNRNPA1, HNRNPA1L2, HNRNPA2B1, HNRNPC, HNRNPD, HNRNPDL, HNRNPF, HNRNPH2, HNRNPH3, HNRNPK, HNRNPM, IGF2BP1, IGF2BP2, IGF2BP3, ILF3, KHDRBS1, KHDRBS2, KHDRBS3, KHSRP, LARP7, LIN28A, LIN28B, MATR3, MBNL1, MBNL2, METTL14, METTL3, MSI1, NELFE, NONO, NOVA1, NUDT21, PABPC1, PABPC3, PABPN1, PCBP2, PTBP1, PTBP2, PUM1, PUM2, QKI, RBFOX1, RBFOX2, RBFOX3, RBM10, RBM14, RBM22, RBM24, RBM25, RBM27, RBM4, RBM42, RBM46, RBM47, RBM5, RBMS1, RBMS3, RBMX, RBMY1A1, RBPMS, RC3H1, RO60, RTCB, SAFB2, SAMD4A, SF1, SF3A3, SF3B4, SFPQ, SLTM, SMNDC1, SNRNP70, SNRPA, SNRPB2, SRSF1, SRSF10, SRSF2, SRSF3, SRSF4, SRSF5, SRSF6, SRSF7, SRSF9, SYNCRIP, TAF15, TARDBP, TIA1, TIAL1, TNRC6A, TNRC6B, U2AF2, WTAP, XRN2, YTHDF2, YWHAG, ZC3H10, ZCRB1, ZFP36, ZFP36L2, ZRANB2

Column: 41588_2023_1620_MOESM3_ESM.xlsx-frog-RBP
Caption: species for thousands of human lncRNA genes (Extended Data Fig. 3c and Supplementary Table **2**)  Curation of RNA motifs for eight vertebrates
Genes (147): A1CF, ALKBH5, ANKHD1, APC, ATXN2, CAPRIN1, CELF4, CELF5, CELF6, CIRBP, CNOT4, CPSF2, CPSF3, CPSF4, CPSF6, CSTF2, CSTF2T, DAZAP1, DDX3X, DDX42, DGCR8, EIF4B, ELAVL1, ELAVL2, ELAVL3, ELAVL4, ENOX1, ESRP2, EZH2, FAM120A, FBL, FKBP4, FUS, FXR1, FXR2, G3BP2, HNRNPA1, HNRNPA1L2, HNRNPA2B1, HNRNPC, HNRNPD, HNRNPDL, HNRNPF, HNRNPH2, HNRNPH3, HNRNPK, HNRNPL, HNRNPM, HNRNPU, HNRNPUL1, IGF2BP1, IGF2BP2, IGF2BP3, ILF3, KHDRBS1, KHDRBS2, KHDRBS3, KHSRP, LARP7, LIN28A, LIN28B, MATR3, MBNL1, MBNL2, METTL14, METTL3, MSI1, NONO, NOP56, NOP58, NOVA1, NUDT21, PABPC1, PABPC3, PABPN1, PCBP2, PPRC1, PTBP1, PTBP2, PUM1, PUM2, QKI, RBFOX1, RBFOX2, RBFOX3, RBM10, RBM22, RBM24, RBM25, RBM27, RBM4, RBM42, RBM46, RBM47, RBM5, RBM8A, RBMS1, RBMS3, RBMX, RBMY1A1, RBPMS, RC3H1, RO60, RTCB, SAFB2, SAMD4A, SBDS, SF1, SF3A3, SF3B4, SFPQ, SLTM, SND1, SNRNP70, SNRPA, SNRPB2, SRSF1, SRSF10, SRSF2, SRSF3, SRSF4, SRSF5, SRSF6, SRSF7, SRSF9, SYNCRIP, TAF15, TARDBP, TIA1, TIAL1, TNRC6A, TNRC6B, TNRC6C, U2AF2, UPF1, WTAP, XRN2, YBX1, YBX2, YBX3, YTHDF2, YWHAG, ZC3H10, ZCRB1, ZFP36, ZFP36L2, ZRANB2

Column: 41588_2023_1620_MOESM3_ESM.xlsx-zebrafish-RBP
Caption: species for thousands of human lncRNA genes (Extended Data Fig. 3c and Supplementary Table **2**)  Curation of RNA motifs for eight vertebrates
Genes (135): A1CF, ANKHD1, AUH, CAPRIN1, CELF4, CELF5, CELF6, CNOT4, CPSF1, CPSF2, CPSF3, CPSF4, CPSF6, CSTF2, CSTF2T, DAZAP1, DDX3X, DDX42, DGCR8, EIF4B, ELAVL1, ELAVL2, ELAVL3, ELAVL4, ENOX1, ESRP2, EZH2, FBL, FKBP4, FUS, FXR1, FXR2, G3BP2, HNRNPA1, HNRNPA1L2, HNRNPA2B1, HNRNPC, HNRNPD, HNRNPDL, HNRNPF, HNRNPH2, HNRNPH3, HNRNPK, HNRNPL, HNRNPM, HNRNPU, HNRNPUL1, IGF2BP1, IGF2BP2, IGF2BP3, ILF3, KHDRBS1, KHDRBS2, KHDRBS3, KHSRP, LARP7, LIN28A, LIN28B, MBNL1, MBNL2, METTL14, MSI1, NELFE, NONO, NOP56, NOP58, NOVA1, NUDT21, PABPC1, PABPC3, PABPN1, PCBP2, PTBP1, PTBP2, QKI, RBFOX1, RBFOX2, RBFOX3, RBM10, RBM22, RBM24, RBM25, RBM27, RBM4, RBM42, RBM46, RBM47, RBM8A, RBMS1, RBMS3, RBMX, RBMY1A1, RBPMS, RTCB, SAFB2, SAMD4A, SBDS, SF1, SF3A3, SF3B4, SFPQ, SLTM, SMNDC1, SND1, SNRNP70, SNRPA, SNRPB2, SRSF1, SRSF10, SRSF2, SRSF3, SRSF4, SRSF6, SRSF7, SRSF9, SYNCRIP, TAF15, TARDBP, TIA1, TIAL1, TNRC6A, TNRC6B, TNRC6C, U2AF2, UPF1, WTAP, YBX1, YBX2, YBX3, YTHDF2, YWHAG, ZCRB1, ZFP36, ZFP36L2, ZRANB2

Column: 41588_2023_1620_MOESM5_ESM.xlsx-Supplementary_Table_8c-motif_match_sites_of_RBPs_in_the_human_coPARSE_lncRNA_RP1-212P9_3_RP11-1055B8_4_and_its_homologs_in_mouse_and_zebrafish
Caption: The lncHOME pipeline predicted homologs for 570–5,56**4**  Experimental data and results for coPARSE-lncRNA function and interactome
Genes (38): CAPRIN1, CELF4, ELAVL1, FAM120A, FMR1, FUS, FXR1, FXR2, HNRNPA1, HNRNPC, HNRNPK, HNRNPM, IGF2BP2, LIN28B, LSM11, MBNL1, NONO, NPM1, NUDT21, PCBP2, PTBP1, QKI, RBFOX1, RBFOX2, RBM10, RBM22, SBDS, SF3A3, SMNDC1, SRRM4, SRSF1, SRSF4, SRSF9, TARDBP, TIA1, TNRC6B, TRA2A, U2AF1

Column: 41588_2023_1620_MOESM5_ESM.xlsx-Supplementary_Table_10b-Protein
Caption: The lncHOME pipeline predicted homologs for 570–5,56**4**  Experimental data and results for coPARSE-lncRNA function and interactome
Genes (41): BOP1, C1QBP, CAPRIN1, DDX41, DKC1, EFTUD2, FAM120A, FMR1, HNRNPA1, HNRNPA3, HNRNPF, HSPA8, IGF2BP1, IGF2BP2, IGF2BP3, LARP1, MSI2, NONO, PCBP2, PDCD11, PES1, PSPC1, PTBP1, PUF60, RBM10, RBM14, RBM17, RBM22, RBM25, RBM8A, RPL23A, RPS4X, SF3B1, SNRPD3, SRSF3, SRSF5, STAU2, TARDBP, UTP15, XRN1, YBX1

Column: 41588_2023_1620_MOESM5_ESM.xlsx-Supplementary_Table_11b-RBP_name
Caption: The lncHOME pipeline predicted homologs for 570–5,56**4**  Experimental data and results for coPARSE-lncRNA function and interactome
Genes (5): CAPRIN1, GAPDH, IGF2BP1, NONO, TARDBP
